Paper: PMC10137884
Source: Rummagene, which extracts columns of genes from supplementary tables. Genes are given as human symbols even where the study used another organism, and not in the table's order.

Column: genes-14-00831.nxml--Gene
Caption: five DNA samples from American children with vestibular dysfunction and available maternal DNA samples (**Table 2**)  Genetic variants identified in children with peripheral vestibular disordersTMEM130LRP1 2ECM1 2CARF 2CTIFKIF6KLC2 2OTOP2HMX3LRP1MYO5A 2RNF213APOELAMA2 2SLC35D2OTOP1
Genes (11): OTOP2, HMX3, SLC35D2, RNF213, OTOP1, LRP12, KIF6, CTIF, TMEM130, APOE, LRP1
